Paper: PMC12706917
Source: Rummagene, which extracts columns of genes from supplementary tables. Genes are given as human symbols even where the study used another organism, and not in the table's order.

Column: 12870_2025_7714_MOESM1_ESM.xlsx-Table1-Unnamed_3
Genes (8): BTN1A1, IL4I1, MRC1, NPL, OPRK1, PLK3, RUSF1, UNK
